Gene lists read by software from the paper's tables and supplementary files (Rummagene). Names were converted to human gene symbols, whatever the organism studied; row order is not kept.

Genes (5): IL23R, CFB, TRAF5, STAT4, CFH
Column: 41435_2022_Article_168.nxml--Locus
Caption: strong evidence both clinically and genetically of overlap between different forms of uveitis (Table **1**)  Overlaps between genetic associations (achieving genome-wide significance) across the different forms of uveitisADO-EGR2CFBCFHERAP1-ERAP2-LNPEPIL10-IL19IL23RSTAT4TRAF5

Paper: PMC9042703
